Source: Rummagene, which extracts columns of genes from supplementary tables. Genes are given as human symbols even where the study used another organism, and not in the table's order.

Genes (10): CCL2, CXCL8, HPRT1, IL1A, IL1B, IL6, LIPA, PNPLA2, TLR4, TNF
Column: 12967_2024_5249_MOESM1_ESM.pdf-0-Primer_sequences

Paper: PMC11225216
